Paper: PMC8478659
Source: Rummagene, which extracts columns of genes from supplementary tables. Genes are given as human symbols even where the study used another organism, and not in the table's order.

Column: 41375_2021_1267_MOESM2_ESM.docx-5-Antibody
Caption: DNA extracted from the murine cell line 32D (for primer sequences see: Supplementary Table S**1**)  Supplementary Material
Genes (5): CD34, CD48, FLT3, KIT, SLAMF1
